Paper: PMC5762365 (part 3 of 13)
Gene lists read by software from the paper's tables and supplementary files (Rummagene). Names were converted to human gene symbols, whatever the organism studied; row order is not kept.

Column: oncotarget-08-111866-s005.xlsx-Skhep1_hypermeth_expdown-gene
Caption: cells and 1233 in SKhep1 cells are both hypermethylated and downregulated relative to NorHep (**Supplementary Table 10**)
Genes (1227): ABCA2, ABCC1, ABCC5, ABCD1, ABHD10, ABHD17B, ABHD4, ABITRAM, ABRACL, ACAA1, ACAD10, ACADM, ACAP3, ACBD5, ACSL1, ACTMAP, ACTR6, ADAM15, ADAMTSL5, ADAR, ADD1, ADD3, ADGRA3, ADGRB2, ADI1, AFG3L2, AFMID, AGAP1, AGAP3, AGGF1, AGL, AGTPBP1, AHCYL2, AIFM2, AKAP1, AKAP12, AKAP8L, AKIRIN2, ALAS1, ALDH3A2, ALDH3B1, ALG1, ALG6, AMPD3, ANKH, ANKMY1, ANKRD12, ANKRD27, ANKZF1, ANP32A, ANXA6, ANXA7, AOPEP, AP1G1, AP1M2, AP2A2, AP3D1, APH1A, APLP2, APRT, ARAP1, ARF3, ARFGEF3, ARHGAP27, ARHGAP32, ARHGAP45, ARHGEF10L, ARHGEF12, ARHGEF17, ARL15, ARL8B, ARPC4, ARRB1, ARRDC1, ASAH1, ASAP3, ASCC1, ASPH, ASPNAT, ATG14, ATL2, ATP11A, ATP5F1A, ATP5F1D, ATP5MK, ATP6V0B, ATP6V1G1, ATPAF1, ATXN1, AXIN1, B3GALNT1, B3GALT6, B4GALNT4, B4GALT3, B4GALT7, BAHD1, BAK1, BAMBI, BBS7, BBS9, BCAM, BCAS4, BCAT2, BCL2L13, BCL9, BCLAF3, BCR, BID, BIN1, BKGD, BLVRA, BMI1, BMP1, BMPR1A, BRAT1, BRD1, BRF1, BRI3BP, BRPF1, BRWD1, BSDC1, BSG, BTBD2, BZW2, C19orf53, C1QTNF6, C1orf115, C1orf198, C21orf91, C2orf69, CABIN1, CABLES2, CACHD1, CALCOCO1, CALM1, CAMK2G, CAMKK1, CAMTA1, CARD19, CARD8, CARNMT1, CASP4, CASP6, CBFA2T2, CBR1, CBX2, CBX4, CCDC167, CCDC25, CCDC88C, CCNL2, CD2AP, CD2BP2, CD320, CD46, CD58, CD81, CD9, CDC14B, CDC34, CDC42EP2, CDC42EP4, CDCA7, CDK5R1, CDKN1B, CDR2, CDR2L, CEMIP2, CEP170B, CEP192, CEP68, CEPT1, CERK, CERS6, CES2, CGRRF1, CHD2, CHD6, CHLSN, CHMP1B, CHMP4C, CHPF, CHST12, CHST3, CIRBP, CITED4, CIZ1, CKB, CLASP2, CLCN4, CLDN12, CLDN7, CLEC16A, CLK2, CLN6, CLU, CMTM4, CMTR2, CNKSR3, CNOT10, CNOT11, CNOT12, CNOT6, CNOT8, CNTNAP1, COASY, COPS2, COQ10B, COQ7, CORO1B, COX7A2, CPAP, CPE, CPOX, CPPED1, CPSF3, CPT1A, CPT2, CREBBP, CREBL2, CREBRF, CREG1, CRISPLD2, CRY2, CSF1, CSRNP1, CSRP1, CSTB, CSTPP1, CTBP2, CTDP1, CTDSP2, CTDSPL, CTIF, CTNS, CTSH, CTSL, CUEDC2, CUX1, CYB561, CYB5A, CYB5R1, CYBC1, CYRIB, CYTH1, D2HGDH, DAAM1, DAZAP2, DBN1, DBNDD1, DCAF10, DCAF12, DCAKD, DCTD, DCTN6, DCUN1D4, DCXR, DDA1, DDAH1, DDHD1, DDHD2, DDR1, DDX39B, DEAF1, DECR1, DENND2B, DEPDC5, DERL1, DFFA, DGAT1, DGCR2, DGKD, DIP2A, DIP2B, DLGAP4, DMD, DNAJA2, DNAJA3, DNAJC25, DNAJC5, DNMT3A, DOP1B, DPP3, DPP7, DRC4, DSG2, DTNB, DUS1L, DYRK2, E2F2, E4F1, ECE1, ECH1, ECHDC1, ECHDC2, ECI1, ECM1, EEF1A1, EEFSEC, EEIG1, EFNA1, EFR3A, EGFL7, EHMT1, EIF4G1, ELF1, ELMO2, ELOVL7, EMC2, EMC8, ENDOV, ENTPD6, ENTREP3, EPAS1, EPB41, EPB41L1, EPDR1, EPHB2, EPHX1, EPN2, EPOR, EPS8L2, ERBB3, ERLIN2, ESRRA, ETS2, EVA1C, EXOC8, F11R, FAH, FAM120AOS, FAM135A, FAM13B, FAM169A, FAM171A1, FAM171B, FAM193B, FAM219B, FAM234B, FAM53B, FAM8A1, FARP2, FAT1, FBH1, FBRS, FBRSL1, FBXO21, FBXO3, FBXO41, FBXW5, FDFT1, FDX1, FERMT1, FGFR4, FHL3, FIS1, FLAD1, FLOT2, FLYWCH2, FMN1, FNBP1L, FNDC3A, FOXN3, FOXO1, FOXO3, FOXRED2, FRMD5, FTL, FUCA1, FXN, FYRD1, FZD7, GAB1, GABARAPL1, GABARAPL2, GABPB2, GAK, GALE, GALNT10, GALNT11, GALNT7, GATAD2B, GATD3, GBA1, GCAT, GCDH, GCLM, GDI1, GET1, GFM2, GFPT1, GGA2, GHDC, GHITM, GLB1, GLI2, GLIS2, GLUD2, GMCL1, GMDS, GNL1, GNPDA1, GNPNAT1, GNS, GOLGA2, GOLGA8A, GOLGB1, GORAB, GPALPP1, GPAM, GPC1, GPD1L, GPR180, GPT2, GRAMD1A, GRAMD4, GRK3, GRK6, GRPEL1, GSDMD, GSE1, GSKIP, GSN, GSPT1, GSR, GTF2E2, GTPBP3, H6PD, HACL2, HBP1, HDAC11, HDAC4, HDAC5, HEATR3, HEATR5A, HEXD, HEXIM1, HEYL, HIGD1A, HINT2, HIP1R, HLA-A, HLA-B, HLCS, HMBS, HMGCL, HMGXB3, HMOX2, HNRNPH1, HOMER2, HOXB13, HOXB3, HOXB5, HOXB6, HOXB7, HOXB9, HSBP1, HSD17B4, HSPA12A, HSPA4, HTATIP2, HYAL2, IBA57, IBTK, ICAM1, ICE2, ID3, IDE, IDH2, IFFO2, IFNGR1, IFT38, IFT74, IFT81, IGF2R, IL17RC, IMPDH1, INF2, INSR, IQSEC2, IREB2, IRF2BPL, ISG20L2, ISYNA1, ITGB5, ITM2C, ITPK1, JADE3, JMJD8, JMY, JUP, KANK1, KANK2, KANSL3, KAZN, KBTBD6, KCNAB2, KDM4C, KIAA0930, KIAA1549, KIAA1671, KIAA2013, KIF13B, KIF16B, KIF1B, KLC4, KLF11, KLF13, KLHDC4, KLHL2, KLHL21, KLHL24, KLHL27, KLHL36, KLHL42, KRAS, KTN1, LACTB2, LAMA5, LAMC2, LAMTOR4, LAMTOR5, LAPTM4B, LARP1B, LATS1, LCMT1, LDLR, LDLRAP1, LEF1, LEPROTL1, LETM1, LGALS3, LGALS8, LGALSL, LGR4, LIAS, LITAF, LMBRD1, LONP2, LPCAT1, LPCAT3, LPIN3, LRBA, LRFN4, LRP3, LRP5, LRP6, LRP8, LRRC1, LRRC45, LRRC8B, LRRC8D, LRRFIP2, LRSAM1, LSM14A, LTB4R, LTBP1, LTBP3, LUC7L, LYN, LYPLA2, LZTFL1, MACROH2A1, MADD, MAEA, MAFG, MAGED2, MALT1, MAN1A1, MAN1B1, MAN2A2, MAN2C1, MAP2K7, MAP3K1, MAP3K11, MAP4K2, MAPK11, MAPK12, MAPK13, MAPK3, MAPKBP1, MAPRE2, MARCKSL1, MARK2, MARVELD1, MATCAP1, MATCAP2, MBD4, MCCC2, MCL1, MCOLN2, MDK, ME1, MECP2, MED13, MED16, MEF2A, MEN1, MESD, METRNL, METTL14, METTL26, METTL6, MEX3D, MFHAS1, MFSD1, MFSD8, MGST1, MGST3, MIB1, MIB2, MICAL1, MICU1, MIGA2, MKNK2, MKRN1, MKRN2, MLEC, MLLT3, MLST8, MMD, MMP15, MND1, MOCOS, MOCS1, MOSPD1, MOV10, MPG, MPI, MPP2, MPP3, MRC2, MRPL16, MRPL28, MRPL34, MRPL4, MRPL41, MRPS25, MRPS26, MRPS30, MRPS31, MRPS9, MRTFB, MTERF4, MTF1, MTFR1L, MTHFR, MTM1, MTMR14, MUTYH, MYH10, MYL6B, NAA35, NACC2, NAGA, NAPG, NAXD, NBEA, NCBP1, NCK2, NCOA7, NCR3LG1, NCS1, NDRG1, NDUFA8, NDUFAB1, NDUFAF6, NEK9, NELFA, NFIX, NFKBIA, NFKBIZ, NFS1, NFXL1, NHERF1, NHERF2, NHSL3, NIPA1, NIPSNAP1, NISCH, NLRC5, NLRP2, NME3, NMRAL1, NOP9, NPC2, NPDC1, NPTXR, NR1D1, NR2F6, NRBF2, NRBP2, NRDE2, NSMCE4A, NSMF, NT5C2, NT5DC2, NTHL1, NUMA1, NUMBL, NUP210, NUP58, NXN, OCIAD2, ODC1, ODF2L, OGDH, OGFR, OGG1, ORAI2, ORMDL3, OSBP, OSBPL10, OSBPL1A, OSBPL5, OXR1, P2RX4, P4HA2, PACC1, PACS2, PACSIN2, PAFAH2, PAG1, PANX1, PAPOLA, PAQR4, PARD3B, PARL, PARP10, PARP12, PARP4, PARP6, PATJ, PAXX, PCGF1, PCMT1, PCMTD2, PCTP, PCYT2, PDE7A, PDK2, PDLIM1, PDP1, PDS5B, PDXDC1, PDXK, PECR, PEDS1, PER1, PER2, PERP, PEX2, PFKFB2, PFKM, PGAP1, PGAP2, PGD, PGGT1B, PGP, PHACTR2, PHAF1, PHKA1, PHKG2, PHLDB1, PHLPP1, PI4KA, PIGC, PIGG, PIGO, PIGS, PIN1, PIP4P1, PISD, PITPNA, PITX1, PKP2, PLEK2, PLEKHG3, PLEKHG5, PLEKHM1, PLEKHO2, PLPP2, PLPPR2, PLS1, PLXNB2, PMPCA, PNKD, PNPLA2, PNPLA4, PNPLA6, PODXL2, POGLUT1, POLR2C, POMT1, POR, PPARA, PPCS, PPFIA1, PPL, PPP1CA, PPP1R13B, PPP1R26, PPP2R2D, PPP2R5C, PPTC7, PRDM15, PRDM2, PRICKLE3, PRKAB1, PRKAR1B, PRKCZ, PRKD2, PRMT2IP, PROM2, PROS1, PROSER1, PRPF38A, PRPF40B, PRR14L, PRSS23, PRUNE1, PRXL2B, PSAP, PSAT1, PSEN1, PSEN2, PSKH1, PSMB5, PSMB7, PSME1, PTER, PTGFRN, PTGR1, PTK7, PTP4A2, PTPN18, PTPN9, PTS, PYGO2, RAB11FIP3, RAB21, RAB27A, RAB3B, RAB40B, RABAC1, RAC3, RAD50, RAD9A, RAF1, RAI1, RALBP1, RALGDS, RANBP2, RAP1A, RARG, RASSF4, RAVER2, RBBP6, RBBP8, RBM38, RBM4B, RBPJ, RCAN3, RCCD1, REPIN1, REST, REX1BD, RGL2, RHBDF2, RHOBTB2, RHPN2, RILPL2, RIT1, RMDN3, RMND1, RMND5B, RNF123, RNF207, RNF4, RNF41, RPL15, RPL29, RPL3, RPL31, RPL36, RPL8, RPS15, RPS2, RPS6KA1, RPUSD1, RRBP1, RXRA, RYBP, SACK1G, SAP30L, SAPCD2, SASH1, SATB2, SAV1, SCAF4, SCAMP4, SCD5, SCML1, SCYL1, SDE2, SDF4, SEC16A, SEC23B, SECTM1, SEL1L3, SELENOO, SERGEF, SERINC3, SERPINB1, SERPINB9, SET, SETD1A, SETD6, SETD7, SFN, SGPL1, SH3BP1, SH3BP2, SH3BP4, SH3GLB2, SH3PXD2A, SH3PXD2B, SHANK3, SHLD2, SHROOM1, SHROOM2, SHTN1, SIGIRR, SIK3, SIN3A, SIRAL2, SIRT3, SIRT7, SIX4, SKP1, SLBP, SLC12A2, SLC12A7, SLC12A9, SLC1A5, SLC20A2, SLC25A15, SLC25A22, SLC25A23, SLC25A29, SLC26A6, SLC27A2, SLC2A4RG, SLC33A1, SLC35A2, SLC35A3, SLC35C1, SLC35E2B, SLC35F5, SLC35F6, SLC37A4, SLC38A10, SLC39A8, SLC41A2, SLC41A3, SLC44A2, SLC4A3, SLC4A8, SLC50A1, SLC71A1, SLC71A2, SLC7A2, SLC7A6, SMAD3, SMAD4, SMAGP, SMARCA4, SMARCD2, SMDT1, SMOX, SMPD1, SNAP29, SNAP47, SNAPC2, SNIP1, SNRPA1, SNTB1, SNTB2, SNX13, SNX18, SOCS2, SOCS4, SOD2, SORT1, SOX12, SPATA13, SPATA20, SPG11, SPG7, SPPL3, SPRING1, SPSB2, SQSTM1, SRBD1, SRC, SREBF1, SREBF2, SRF, SRSF10, SRSF6, SSBP3, SSH1, SSH3, SSR1, SSU72, SSX2IP, ST3GAL5, ST6GALNAC4, STAP2, STARD3NL, STING1, STK17B, STK38, STMP1, STN1, STOML2, STX12, STX6, STX7, STXBP6, STYXL1, SUCLA2, SUN1, SURF4, SYAP1, SYNJ2, TACC1, TACC2, TAF4B, TANK, TAPBP, TARDBP, TBC1D1, TBC1D10A, TBC1D14, TBC1D16, TBC1D24, TBCEL, TBL1XR1, TBX3, TCAF1, TCAIM, TCF7L2, TDRKH, TEAD3, TECR, TELO2, TENM3, TENT4B, TES, TESK1, TET3, TEX264, TFRC, TGFBR2, TGIF1, TGOLN2, TIFA, TIMM13, TINAGL1, TJP2, TK2, TMCC1, TMCO6, TMED4, TMEM128, TMEM129, TMEM132A, TMEM141, TMEM14A, TMEM161A, TMEM167B, TMEM181, TMEM219, TMEM243, TMEM259, TMEM33, TMEM41B, TMEM50B, TMEM51, TMEM64, TMEM87B, TMEM9, TMEM98, TMOD3, TNFAIP8, TNK2, TNNT1, TNRC6B, TNS2, TOLLIP, TOM1, TOP3B, TOR4A, TP53BP1, TP53INP2, TP73, TPBG, TPCN1, TPD52, TPRA1, TPST2, TRABD, TRAK1, TRAPPC2L, TRAPPC8, TRAPPC9, TRERF1, TRIM16, TRIM2, TRIM68, TRIT1, TRMT1, TRMT11, TRMT61B, TRUB1, TSC2, TSC22D1, TSC22D3, TSPAN15, TSPAN6, TSPAN9, TTC13, TTC14, TTC38, TTPAL, TUBGCP6, TVP23B, TWSG1, TXLNA, TXNL1, TXNRD1, TYRO3, UBAP2, UBB, UBE2E1, UBE2Q1, UBE2W, UBE4B, UBQLN1, UBXN2A, UBXN6, UBXN7, UCP2, UFSP2, UGGT2, UGP2, ULK1, ULK3, UNC119B, UNC45A, UNKL, UPF3A, UQCR10, USP14, USP16, USP20, USP30, USP46, USP6NL, USP7, UVSSA, VAMP8, VAV2, VDR, VPS13A, VPS35L, VRK2, WBP1L, WDR27, WDR90, WIPF2, WLS, WWP1, XKR8, XYLT2, YIPF2, YTHDF1, ZBTB10, ZBTB22, ZBTB24, ZBTB4, ZBTB48, ZBTB7A, ZBTB7B, ZC3H12A, ZC3H18, ZC3H4, ZCCHC14, ZCCHC7, ZDHHC13, ZDHHC16, ZDHHC18, ZDHHC23, ZDHHC7, ZFP62, ZFYVE27, ZMIZ1, ZNF181, ZNF251, ZNF276, ZNF324, ZNF41, ZNF438, ZNF511, ZNF581, ZNF598, ZNF629, ZNF652, ZNF703, ZNF74, ZNF839, ZNF91, ZNRF1, ZNRF3, ZXDC, ZYG11B

Column: oncotarget-08-111866-s005.xlsx-HepG2_hypometh_expup-gene_id
Caption: cells and 1233 in SKhep1 cells are both hypermethylated and downregulated relative to NorHep (**Supplementary Table 10**)
Genes (2259): AARS2, ABAT, ABCA1, ABCB10, ABCC10, ABCC2, ABCC6, ABCD1, ABCE1, ABCF1, ABHD12, ABHD14B, ABLIM1, ABT1, ABTB2, ACAA1, ACAA2, ACACB, ACADS, ACADSB, ACAP3, ACAT1, ACAT2, ACBD4, ACD, ACIN1, ACLY, ACOT2, ACOT7, ACP1, ACP6, ACSF2, ACSF3, ACSL1, ACSL3, ACSL4, ACSL5, ACSS2, ACTB, ACTG1, ACTN1, ACTR5, ACVR2A, ADAMTSL4, ADCY9, ADD1, ADGRA3, ADGRG6, ADIPOR2, ADISSP, ADPGK, ADPRS, ADRA2C, ADRM1, ADSL, AEN, AFMID, AGA, AGFG2, AGMAT, AGPAT3, AGPS, AGT, AHCTF1, AHCY, AIFM1, AIFM2, AIG1, AIRIM, AJUBA, AK3, AK4, AKAP1, AKAP12, AKIP1, AKIRIN1, AKIRIN2, AKR1B1, AKR1C1, AKR1C2, AKR1C3, ALCAM, ALDH18A1, ALDH1L1, ALDH2, ALDH4A1, ALDH5A1, ALDH7A1, ALDOA, ALG1, ALKBH1, ALKBH5, AMBRA1, AMER1, AMFR, AMPD2, AMT, AMZ2, ANAPC7, ANKH, ANKRD11, ANKRD17, ANKRD40, ANKRD46, ANP32B, ANTXR2, ANXA4, ANXA9, AP3B1, AP3S1, AP5S1, APEX2, APH1A, APLP2, APMAP, APOB, APOC1, APOE, APOL1, APRT, ARAP1, ARF4, ARFGAP1, ARFGAP2, ARFGAP3, ARFGEF2, ARG2, ARHGAP17, ARHGAP18, ARHGEF1, ARHGEF10L, ARHGEF28, ARHGEF3, ARHGEF40, ARID1B, ARID3A, ARL2BP, ARL4D, ARL6IP1, ARLN, ARMC5, ARRB1, ARSB, ARSI, ASAP1, ASB1, ASCC2, ASH2L, ASL, ASPHD1, ASPSCR1, ASRGL1, ASXL1, ATAD2, ATAD3A, ATAD3B, ATAD5, ATF4, ATF7IP2, ATG16L1, ATG9A, ATIC, ATP1A1, ATP5F1A, ATP5F1D, ATP5F1E, ATP5MC3, ATP5ME, ATP5MJ, ATP5PF, ATP6V0E2, ATP7B, ATP8B2, ATP9A, ATRAID, ATRN, ATXN2L, ATXN7L3B, AUH, AUNIP, AURKA, AURKAIP1, AURKB, AVEN, AVPI1, AXIN1, B4GALNT4, B4GALT2, B4GAT1, BAG6, BANF1, BAX, BAZ1B, BBS10, BCAP31, BCAR1, BCCIP, BCL2L1, BCOR, BCS1L, BEND3, BEND7, BFAR, BHLHE40, BICD2, BIRC5, BIRC6, BLCAP, BLMH, BLOC1S2, BLOC1S4, BLTP3A, BMF, BMS1, BOD1, BOK, BOLA3, BPTF, BRD3, BRD4, BRMS1, BRMS1L, BSG, BST2, BTBD3, BTF3, BTN2A1, BTN3A2, BUB1B, BYSL, BZW1, C11orf24, C11orf68, C19orf12, C1D, C1GALT1, C1orf115, C1orf226, C1orf35, C22orf39, C2orf72, C3, C5, C6orf120, C8orf82, CABLES1, CABLES2, CACFD1, CACYBP, CADM1, CALD1, CALM3, CALU, CAMK2N1, CAPN10, CAPN15, CAPZB, CARD10, CARHSP1, CARM1, CARS1, CASC3, CASD1, CASKIN2, CASP10, CASP7, CAT, CBX1, CBX3, CCAR1, CCDC117, CCDC12, CCDC137, CCDC167, CCDC47, CCDC50, CCDC86, CCDC88A, CCDC93, CCNB1, CCNB1IP1, CCNE1, CCNJ, CCNY, CCNYL1, CCP110, CCT4, CCT5, CCT7, CD151, CD74, CDAN1, CDC25A, CDC42EP1, CDC42EP4, CDC45, CDC5L, CDC6, CDK1, CDK11B, CDK12, CDK2AP1, CDK6, CDKN2C, CDR2, CEACAM1, CEBPB, CEBPD, CEBPG, CELSR3, CENPA, CENPB, CENPN, CENPT, CENPV, CENPW, CEP250, CERS2, CES2, CFAP20, CFDP1, CFL2, CFLAR, CHCHD1, CHCHD2, CHD1L, CHD7, CHD8, CHDH, CHEK1, CHIC2, CHID1, CHMP4B, CHORDC1, CHPT1, CHRAC1, CHST3, CIB1, CKB, CLASP1, CLCN5, CLDN6, CLEC16A, CLIC1, CLINT1, CLNS1A, CLP1, CLPB, CLPTM1, CLPTM1L, CLSTN3, CLTB, CMC2, CMIP, CMPK1, CMSS1, CMTM3, CMTM6, CMTM7, CMTR1, CNKSR3, CNNM3, CNOT1, CNOT6L, CNOT9, CNP, CNPPD1, CNPY3, COA3, COASY, COCH, COG1, COG7, COIL, COL16A1, COL18A1, COL1A1, COL9A2, COL9A3, COLGALT1, COMMD1, COMMD4, COMMD5, COMMD7, COMMD9, COMT, COP1, COPS9, COQ10A, COQ2, COQ8A, COQ9, COX5A, COX5B, COX7A2L, CPE, CPQ, CPSF1, CPSF3, CPSF6, CRACR2B, CRAT, CRCP, CREM, CRLS1, CRNKL1, CRYBG1, CRYL1, CRYZ, CS, CSE1L, CSK, CSNK1D, CSNK2A1, CSNK2A2, CSNK2A3, CSNK2B, CST3, CSTF1, CTDNEP1, CTDP1, CTDSP1, CTH, CTNNAL1, CTNNBIP1, CTNNBL1, CTPS2, CTSA, CTSC, CTSH, CTU2, CUL1, CUTA, CWC27, CX3CL1, CXXC1, CYB5A, CYB5R3, CYBA, CYC1, CYCS, CYP20A1, CYREN, CYTH1, DAAM1, DAB2IP, DAD1, DAGLA, DAPK1, DAPK3, DARS1, DAXX, DBI, DBNDD1, DCAF15, DCAF16, DCAF4, DCBLD1, DCLRE1B, DCPH1, DCPS, DCTD, DCTN1, DCTN2, DCTPP1, DCXR, DDB1, DDOST, DDX1, DDX10, DDX18, DDX21, DDX27, DDX31, DDX49, DECR1, DEF8, DEK, DENND1A, DENND5B, DEPDC1B, DEPP1, DGAT1, DGAT2, DGKZ, DHCR24, DHCR7, DHODH, DHRS7B, DHX16, DHX30, DHX33, DHX34, DHX35, DHX37, DHX8, DHX9, DIAPH3, DIDO1, DIP2B, DIPK1A, DIS3L, DIS3L2, DLAT, DLGAP4, DMAC2, DMD, DMKN, DMTN, DNAAF5, DNAJA1, DNAJA2, DNAJB1, DNAJB11, DNAJB2, DNAJB6, DNAJC11, DNAJC15, DNAJC2, DNAJC22, DNAJC4, DNAJC5, DNMT3A, DNMT3B, DNPEP, DNTTIP1, DOCK7, DOK4, DOLK, DOLPP1, DPAGT1, DPP4, DRG1, DSN1, DSP, DST, DTD1, DTD2, DTYMK, DUS1L, DUS2, DUSP11, DUSP12, DUSP22, DUSP3, DYNC1H1, DYNC1I2, DYNLL1, E2F1, E2F4, EAF1, EAPP, EARS2, EBAG9, EBNA1BP2, EBPL, ECHDC1, ECI2, ECSIT, EDC3, EED, EEF1A1, EEF1B2, EEF1D, EEPD1, EFCAB11, EFEMP2, EFNA1, EGLN1, EHBP1, EHHADH, EHMT2, EID2, EIF1B, EIF2B1, EIF2B2, EIF2B3, EIF2S2, EIF3B, EIF3F, EIF3G, EIF3J, EIF4G1, EIF4H, EIF5, EIF5A, EIF5AL1, EIF5B, EIF6, EIPR1, ELL2, ELP1, ELP3, EMC8, EML4, ENAH, ENO3, ENPP1, ENTPD1, ENTPD5, ENTPD6, EPAS1, EPB41L1, EPHA2, EPN1, EPS15L1, EPS8, EPS8L3, ERAL1, ERBB2, ERBB3, ERC1, ERCC3, ERF, ERGIC1, ERGIC3, ERH, ERICH1, ERLIN1, ERMP1, ERP29, ERRFI1, ERV3-1, ESAM, ESD, ESPL1, ESPN, ESRP2, ETF1, ETFB, ETV4, ETV5, EXOC6B, EXOSC6, EXOSC7, FADS1, FAH, FAIM, FAM107B, FAM135A, FAM169A, FAM171A1, FAM177A1, FAM20C, FAM217B, FAM222A, FAM32A, FAM8A1, FANCA, FARP1, FARSA, FAS, FASN, FASTKD1, FBL, FBRSL1, FBXL12, FBXL6, FBXO2, FBXO31, FBXO45, FBXO7, FBXW2, FBXW5, FCGRT, FCHSD2, FDFT1, FDPS, FER, FERMT1, FGFR1, FGFR3, FGFR4, FHOD1, FIZ1, FKBP10, FKBP14, FKBP2, FKBP5, FLNB, FLVCR1, FLVCR2, FMNL2, FMO5, FN1, FN3K, FN3KRP, FNDC3B, FNIP2, FOXO1, FOXP1, FOXP4, FOXRED1, FPGS, FRAS1, FRAT2, FRG1, FSAF1, FSTL3, FTO, FTSJ1, FUCA2, FURIN, FUS, FXN, FYN, FZD4, FZD5, G2E3, GAB1, GADD45A, GALK1, GALM, GALNT2, GAMT, GASK1B, GATA2, GATB, GATD1, GBE1, GCAT, GCFC2, GCNT2, GDAP1, GDF15, GDI2, GDPD5, GEMIN5, GEMIN6, GEMIN7, GFER, GFOD2, GFPT1, GGCX, GGH, GGT1, GGT7, GID8, GIGYF2, GINS1, GINS2, GINS3, GINS4, GIPC2, GLRX3, GLRX5, GLT8D1, GLUD2, GLUL, GLYR1, GMCL1, GMDS, GMEB2, GMNN, GMPPA, GMPR2, GNA12, GNAS, GNG5, GNPNAT1, GOLGA3, GOLGA4, GOLIM4, GOPC, GORASP2, GOSR2, GOT2, GPAA1, GPANK1, GPATCH11, GPATCH3, GPER1, GPHN, GPKOW, GPN1, GPN2, GPR157, GPR160, GPRC5C, GPS1, GPT2, GPX1, GPX2, GPX3, GREB1, GRHL1, GRK2, GRPEL1, GRTP1, GRWD1, GSAP, GSN, GSPT1, GSTA4, GSTO1, GTF2F2, GTF3C6, GTPBP3, GTSE1, GUF1, GXYLT1, GYG1, GYG2, GZF1, H1-0, H2AX, H3-3B, H3-5, HACL2, HAGH, HAPSTR1, HAT1, HAUS6, HDLBP, HEATR3, HECTD1, HEG1, HELZ, HES6, HGS, HIBCH, HIC2, HIPK2, HK2, HM13, HMCES, HMGB2, HMGCR, HMGCS1, HMOX1, HMOX2, HNF4A, HNRNPA1, HNRNPAB, HNRNPC, HNRNPD, HNRNPM, HNRNPR, HNRNPU, HPN, HS2ST1, HS6ST1, HSBP1, HSD17B10, HSD17B4, HSP90AA1, HSP90AB1, HSPA1B, HSPA4, HSPA5, HSPBP1, HSPD1, HTATSF1, HTT, IARS2, ICAM3, ID1, ID3, IDH2, IDH3B, IDI1, IFNGR2, IFRD1, IFRD2, IFT52, IFT54, IGF1R, IGF2, IGF2BP2, IL17RB, IL1R1, IL32, IL4R, IL6R, ILF2, ILKAP, ILRUN, IMMT, IMP3, IMP4, IMPA2, INCENP, ING5, INPP1, INPP5A, INPP5D, INSIG2, INSR, INTS15, INTS2, INTS6, IPO5, IQGAP2, IQSEC1, IRAK1, IRF2BP2, IRX3, ISOC1, ITCH, ITGA6, ITGB1BP1, ITPA, ITPR2, ITPRIP, IVD, IWS1, JAGN1, JARID2, JTB, KANK1, KANSL3, KAT7, KAT8, KATNA1, KATNB1, KAZALD1, KAZN, KBTBD6, KBTBD7, KCTD15, KCTD2, KCTD3, KCTD7, KCTD9, KDELR1, KDM1A, KDM2B, KDM4C, KDM5B, KDM5C, KGD4, KHDRBS3, KHK, KHNYN, KHSRP, KIAA1586, KIAA2013, KIF13A, KIF16B, KIF18B, KIF22, KIF4A, KIF4B, KIFAP3, KIFC1, KIFC3, KLC4, KLF15, KLF3, KLHDC2, KLHDC4, KMT5B, KPNA2, KPNA3, KRT8, KTI12, L3MBTL2, LACTB, LAMA5, LAMB1, LAMP2, LANCL1, LANCL2, LAP3, LAPTM4A, LAPTM4B, LARGE1, LARP1, LARP1B, LARS2, LASP1, LBR, LCLAT1, LDHA, LEMD2, LETM1, LGALS1, LGALS3BP, LGR4, LIG1, LIN54, LITAF, LMAN2, LMAN2L, LMF2, LMNB1, LMO4, LMO7, LNPK, LONRF1, LONRF3, LPIN2, LRCH3, LRIF1, LRIG1, LRIG3, LRP11, LRP3, LRP4, LRP5, LRPAP1, LRPPRC, LRRC20, LRRC45, LRRC47, LRRC59, LRRC61, LRRC8D, LSM10, LSM11, LSM14B, LSM2, LSM6, LSS, LTBP3, LYPLA2, LYRM1, LYRM4, LZTS2, LZTS3, MACF1, MACROH2A2, MAD1L1, MAD2L1BP, MAEA, MAGED1, MAGED2, MAGEF1, MAGI1, MALT1, MAN1A1, MAN2A1, MANEA, MANEAL, MANF, MAOB, MAP2K3, MAP3K11, MAP4K4, MAPK1, MAPK6, MAPRE2, MARCKSL1, MARS2, MAT1A, MAU2, MBD3, MBIP, MCAM, MCAT, MCF2L, MCFD2, MCM10, MCM3, MCM5, MCMBP, MCRIP2, MDH1, MDK, MED16, MED24, MED4, MED9, MERTK, METAP1D, METTL13, METTL17, METTL21A, METTL22, METTL5, METTL8, MFN2, MFSD11, MGA, MGAT1, MGAT4A, MGME1, MGRN1, MGST1, MIEF1, MIMS2, MINPP1, MKKS, MKS1, MLXIPL, MMAB, MMACHC, MMADHC, MMD, MMP15, MMUT, MND1, MOB2, MOCOS, MOCS3, MORC2, MORF4L2, MPC2, MPHOSPH10, MPHOSPH6, MPV17, MPV17L2, MRFAP1, MRFAP1L1, MRGBP, MRM3, MRPL10, MRPL11, MRPL13, MRPL14, MRPL15, MRPL18, MRPL19, MRPL22, MRPL28, MRPL3, MRPL33, MRPL36, MRPL39, MRPL44, MRPL50, MRPL52, MRPL55, MRPL58, MRPS11, MRPS12, MRPS14, MRPS2, MRPS26, MRPS35, MRPS5, MRPS9, MRS2, MRTFA, MRTO4, MSH6, MST1, MT1F, MT1G, MTA2, MTA3, MTERF4, MTF2, MTG2, MTHFD1L, MTHFD2, MTIF2, MTM1, MTMR12, MTNAP1, MTR, MTRR, MTSS2, MTX2, MUL1, MVB12B, MXRA7, MXRA8, MYADM, MYBBP1A, MYBL2, MYC, MYD88, MYDGF, MYH10, MYLK, MYORG, MYRF, MZT2A, MZT2B, N4BP1, NAA60, NAB1, NADK, NADK2, NAE1, NAGPA, NANP, NANS, NAP1L4, NARF, NARS1, NARS2, NASP, NAV2, NBPF1, NBR1, NCAPD2, NCAPG, NCAPG2, NCAPH2, NCKAP5L, NCOA2, NCOA5, NCOA6, NCOR1, NCR3LG1, NCSTN, NDC80, NDE1, NDEL1, NDRG2, NDST1, NDUFA1, NDUFA10, NDUFAF6, NDUFB10, NDUFB11, NDUFB9, NDUFS2, NDUFS5, NEDD4L, NEDD9, NEK3, NEK6, NELFA, NES, NEU1, NFATC3, NFE2L2, NFIL3, NFKB1, NFKBIB, NFS1, NFU1, NGEF, NGLY1, NHERF1, NHERF2, NHSL1, NIFK, NINJ1, NKAP, NKD1, NME1, NME4, NOAZFP, NOB1, NOC2L, NOC4L, NOL10, NOL6, NOM1, NOMO1, NONO, NOP14, NOP2, NOTUM, NPAS2, NPC1, NPM1, NR2F6, NRAS, NRBF2, NRBP1, NRF1, NRSN2, NSDHL, NSFL1C, NSMCE4A, NSMF, NSUN2, NSUN4, NSUN5, NT5DC2, NT5E, NTMT1, NTN4, NUBP1, NUBP2, NUBPL, NUCLEOLIN, NUDC, NUDT21, NUDT3, NUDT4, NUP107, NUP155, NUP160, NUP188, NUP205, NUP93, NUS1, NUTF2, OAF, OAZ1, OBI1, OGFR, OLFML3, OPLAH, ORC2, ORMDL3, OS9, OSBPL2, OSBPL9, OST4, OSTF1, OTUB1, OTULIN, OXA1L, P3H1, P3H4, P4HB, PAAF1, PACSIN2, PACSIN3, PAH, PAK2, PAK4, PANK1, PANK2, PAQR4, PAQR7, PAQR8, PARL, PARN, PARP1, PASK, PATZ1, PBDC1, PBX2, PC, PCBP1, PCBP4, PCCB, PCGF5, PCIF1, PCM1, PCMT1, PCNA, PCNX3, PCSK6, PCYOX1, PCYT2, PDCD5, PDE12, PDE3B, PDHA1, PDHX, PDIA4, PDIA5, PDIA6, PDLIM1, PDLIM5, PDPK1, PDPR, PDRG1, PDXDC1, PEBP1, PECR, PEDS1, PEF1, PELI1, PEMT, PEPD, PES1, PEX14, PEX26, PEX5, PFDN1, PFDN6, PFKFB4, PFKL, PFN1, PGAM1, PGAM5, PGAP2, PGM1, PGM3, PGPEP1, PGRMC1, PGRMC2, PHACTR2, PHAF1, PHETA1, PHF10, PHF14, PHGDH, PHKB, PHLDB2, PHPT1, PHRF1, PIDD1, PIEZO1, PIGT, PIK3CD, PIP4K2A, PKIG, PKMYT1, PKN3, PKP4, PLA2G15, PLAGL2, PLCG1, PLD1, PLEKHA7, PLEKHB1, PLIN2, PLK1, PLOD1, PLOD3, PLPP3, PLPP5, PLPP6, PLRG1, PLXNB1, PLXND1, PMM1, PMPCA, PNKD, PNPLA2, PNPT1, POGLUT2, POGLUT3, POLA1, POLDIP2, POLDIP3, POLE, POLE4, POLR1A, POLR1B, POLR2C, POLR2D, POLR2E, POLR2I, POLR2J, POLR3A, POLR3B, POLR3F, POLR3H, POP7, POR, PPIB, PPIF, PPIG, PPIH, PPIL2, PPIL4, PPM1D, PPM1G, PPP1CC, PPP1R16A, PPP1R3E, PPP1R7, PPP1R8, PPP2CB, PPP2R1A, PPP2R5D, PPP3CA, PPP4C, PPP6R1, PPP6R2, PPRC1, PQBP1, PRC1, PRDX3, PRELID1, PRKAB2, PRKAR1A, PRKCA, PRKCD, PRMT2, PRMT2IP, PRMT5, PRPF4, PRPF40A, PRPF6, PRPF8, PRPSAP1, PRR5, PRRC1, PRXL2A, PRXL2B, PSD3, PSKH1, PSMB2, PSMC2, PSMD11, PSMD12, PSMD14, PSMD2, PSMD4, PSMD6, PSMD7, PSME1, PSME3, PSME4, PSMF1, PSMG4, PSPC1, PSPH, PTBP1, PTDSS1, PTDSS2, PTP4A1, PTPN12, PTPRA, PTPRK, PTPRM, PTPRS, PTPRU, PTTG1IP, PUF60, PUM1, PUM2, PUS10, PVR, PWP1, PXDC1, PYCR1, PYGB, PYGL, PYM1, QARS1, QDPR, QKI, QPRT, QSER1, RAB11FIP3, RAB11FIP4, RAB14, RAB32, RAB3GAP1, RAB4A, RAB5C, RAB6A, RABEP2, RABGGTA, RABIF, RABL6, RAD51AP1, RAD51C, RAD54L, RAE1, RAI14, RALGAPA2, RALY, RAN, RANBP2, RAP1GAP2, RAPGEF1, RAPGEF5, RAPGEF6, RARS1, RASGRF2, RASSF1, RASSF4, RAVER1, RBBP9, RBL1, RBM19, RBM28, RBM38, RBM45, RBM6, RBMXL1, RBPMS, RCAN1, RCC2, RCL1, RDH14, RECQL4, RECQL5, REEP4, REEP6, RELA, REPIN1, RETSAT, RFC1, RFC2, RFC3, RFC4, RFC5, RFNG, RFT1, RFWD3, RFX7, RGS12, RHOB, RHOBTB1, RHOU, RIN3, RMI2, RMND1, RMND5A, RNASEH2C, RNASET2, RNF10, RNF114, RNF121, RNF126, RNF144A, RNF149, RNF166, RNF168, RNF181, RNF19A, RNF20, RNF220, RNF25, RNF26, RNF31, RNF34, RNF40, RNF44, RNF5, RNF8, RNH1, RNPEPL1, RPA3, RPAP1, RPE, RPIA, RPL10, RPL13, RPL13A, RPL14, RPL19, RPL22, RPL23, RPL27A, RPL30, RPL31, RPL4, RPL9, RPLP2, RPN1, RPS13, RPS15A, RPS19, RPS19BP1, RPS27L, RPS3, RPS3A, RPS5, RPS6KB2, RPS7, RPS9, RPTOR, RPUSD3, RPUSD4, RRAGA, RRBP1, RREB1, RRM1, RRM2, RRN3, RRP1, RRP12, RRP15, RRP7A, RRS1, RSAD1, RSL1D1, RTCB, RTF2, RTKN, RTN4, RXRB, S100A16, SAAL1, SAC3D1, SACK1D, SAE1, SAFB2, SAMHD1, SAMM50, SAP130, SARDH, SASS6, SBF1, SC5D, SCAF8, SCAMP2, SCAMP3, SCAMP5, SCAND1, SCAP, SCCPDH, SCD, SCFD2, SCMH1, SCRIB, SCYL1, SDC1, SDC4, SDHA, SDHAF1, SDHC, SEC11C, SEC13, SEC14L1, SEC23B, SEC24A, SEC24D, SEC31A, SEC61A1, SEC61G, SEC63, SEL1L, SELENOP, SELENOS, SEM1, SEMA4C, SEMA4G, SEMA7A, SEPHS1, SEPHS2, SEPTIN2, SEPTIN9, SERBP1, SERF2, SERGEF, SERINC3, SERPINA1, SERPINE1, SERPINF1, SERPINH1, SESN1, SETD1A, SF3A3, SF3B5, SFXN2, SFXN4, SFXN5, SGF29, SGK1, SGSH, SGTA, SH2B3, SH3BP5L, SHF, SHISA5, SHMT1, SHMT2, SHROOM1, SIAH2, SIK1, SIRAL2, SIRT5, SIVA1, SKAP2, SKI, SKIC2, SLC10A3, SLC11A2, SLC12A4, SLC16A13, SLC16A3, SLC17A9, SLC19A1, SLC19A2, SLC1A4, SLC20A2, SLC22A23, SLC25A1, SLC25A10, SLC25A13, SLC25A15, SLC25A20, SLC25A33, SLC26A1, SLC26A6, SLC27A4, SLC29A1, SLC29A3, SLC29A4, SLC2A1, SLC2A3, SLC2A6, SLC2A8, SLC30A5, SLC30A6, SLC35B2, SLC35C1, SLC35D2, SLC35F6, SLC35H1, SLC37A4, SLC38A2, SLC38A5, SLC38A7, SLC38A9, SLC39A13, SLC39A14, SLC39A3, SLC39A4, SLC40A1, SLC43A1, SLC43A2, SLC46A1, SLC47A1, SLC49A4, SLC4A1AP, SLC5A6, SLC66A1, SLC66A2, SLC67A2, SLC6A8, SLC7A1, SLC7A2, SLC7A5, SLC7A6, SLC9B2, SLF2, SLIRP, SMAD9, SMARCB1, SMARCD1, SMARCD2, SMC6, SMCO4, SMG5, SMG8, SMIM12, SMOX, SMPD4, SMS, SMU1, SMYD2, SMYD5, SNAP23, SNAPC5, SNF8, SNRNP200, SNRNP25, SNRNP48, SNRPB2, SNRPC, SNRPF, SNTB1, SNX1, SNX33, SNX4, SNX6, SNX9, SOAT1, SOBP, SOCS6, SORBS2, SORBS3, SORT1, SOS1, SOX12, SOX13, SP5, SPAG7, SPARC, SPATA2, SPATA2L, SPATS2L, SPC24, SPDL1, SPECC1L, SPG7, SPIRE2, SPOP, SPOPL, SPR, SPRED2, SPRY4, SPRYD3, SPTAN1, SPTBN1, SPTLC3, SQLE, SRC, SRM, SRP14, SRP19, SRP68, SRPK1, SRRD, SRRT, SRSF1, SRSF4, SRSF7, SS18L2, SSR3, SSRP1, ST3GAL1, ST3GAL2, ST6GAL1, ST6GALNAC4, ST6GALNAC6, ST7, STAMBP, STARD10, STARD3, STAT5B, STAU1, STK24, STK25, STK35, STK39, STK40, STOM, STOML2, STRADB, STRAP, STT3A, STX16, STX4, STX5, STXBP5, STXBP6, SUCLG1, SULF2, SULT1A1, SULT1A2, SUMO3, SUN2, SUPT3H, SUPT6H, SUV39H1, SYNGR2, SYNJ2, SYS1, TAB1, TAB2, TACO1, TADA1, TAF11, TAF3, TAF4, TAGLN, TAMM41, TAOK2, TAOK3, TARDBP, TASP1, TBC1D10B, TBC1D16, TBC1D24, TBC1D8, TBCC, TBL1X, TBL2, TCAF1, TCEA3, TCHP, TCOF1, TCP1, TDP2, TEAD3, TEAD4, TEX2, TEX261, TFAP4, TFB2M, TFR2, TFRC, TGFBI, TGFBR2, TGFBR3, TGFBRAP1, TGIF2, TGM2, THADA, THAP11, THOC5, THOP1, THRAP3, THUMPD1, THUMPD2, TIGAR, TIMCC, TIMM10B, TIMM13, TIMM17A, TIMM29, TIMM44, TIMM50, TIPE1, TJP2, TK1, TLK1, TLK2, TLN2, TM4SF1, TM7SF2, TM9SF2, TM9SF4, TMBIM1, TMC6, TMCC1, TMCO1, TMED2, TMED5, TMEM101, TMEM11, TMEM115, TMEM126A, TMEM127, TMEM135, TMEM150A, TMEM170B, TMEM177, TMEM181, TMEM186, TMEM201, TMEM203, TMEM208, TMEM216, TMEM230, TMEM248, TMEM254, TMEM37, TMEM41A, TMEM45A, TMEM45B, TMEM53, TMEM63A, TMEM63B, TMEM97, TMEM98, TMT1B, TMUB1, TMX4, TNFRSF10B, TNFRSF12A, TNFRSF19, TNFRSF1A, TNPO2, TNRC6A, TNS3, TOLLIP, TOMM20, TOMM22, TOMM34, TOMM40, TOMM70, TONSL, TOP1, TOP1MT, TOP2A, TOP2B, TOP3A, TOR3A, TP53I3, TP53INP1, TP53INP2, TP53RK, TPI1, TPM1, TPRG1L, TPRN, TPX2, TRAF7, TRAIP, TRAK1, TRAM2, TRAP1, TRAPPC6B, TRIM14, TRIM15, TRIM24, TRIM26, TRIM27, TRIM35, TRIQK, TRIR, TRMO, TRMT6, TRMT61A, TRMT61B, TRMU, TRNP1, TRPC4AP, TSLIG3A, TSPAN14, TSPAN3, TSR1, TSR3, TSSC4, TTC14, TTC21B, TTC27, TTC31, TTC38, TTC39C, TTC7A, TTLL4, TTYH3, TUBGCP2, TUBGCP3, TUSC2, TWF2, TWNK, TXNDC11, TXNDC15, TXNDC9, TXNL4A, TXNL4B, TXNRD2, U2AF1, UAP1, UBA2, UBE2B, UBE2C, UBE2D2, UBE2E3, UBE2I, UBE2J1, UBE2J2, UBE2L3, UBE2L6, UBE2Z, UBIAD1, UBL7, UBR3, UBTD2, UCHL5, UCK1, UNC50, UNG, UNK, UPF1, UPF3A, UQCC4, UQCC6, UQCR10, UQCRC1, UQCRFS1, USF1, USF2, USP10, USP24, USP31, USP36, USP39, USP48, USP7, UTP20, UTP3, UTP4, UTRN, UXS1, VAMP3, VAMP8, VARS1, VARS2, VASN, VAT1, VAV2, VDAC1, VEGFA, VIL1, VOPP1, VPS25, VPS4A, VPS51, VPS54, VRK1, VWA1, WDCP, WDFY1, WDFY2, WDR1, WDR11, WDR3, WDR33, WDR35, WDR45B, WDR46, WDR5, WDR59, WDR74, WDR81, WDR83OS, WEE1, WFS1, WIPI1, WNK2, WNT3, WRNIP1, WWC2, WWP2, WWTR1, XBP1, XPO5, XPOT, XRCC1, XRCC5, XRN2, XXYLT1, YARS1, YARS2, YBX1, YIPF3, YIPF4, YTHDF1, YWHAB, ZBTB38, ZBTB9, ZC3H15, ZC3H18, ZC3H3, ZC3H7A, ZC3HC1, ZCCHC10, ZCCHC2, ZCCHC9, ZDHHC4, ZDHHC7, ZFAND2A, ZFAND2B, ZFAND3, ZFHX3, ZFP36L2, ZFP64, ZFPM1, ZFR, ZGPAT, ZHX2, ZKSCAN2, ZMAT2, ZMAT3, ZMYM3, ZMYND19, ZMYND8, ZNF101, ZNF124, ZNF133, ZNF217, ZNF219, ZNF232, ZNF263, ZNF268, ZNF274, ZNF282, ZNF343, ZNF44, ZNF512, ZNF514, ZNF517, ZNF587B, ZNF629, ZNF655, ZNF672, ZNF689, ZNF714, ZNF747, ZNF775, ZNF787, ZNF792, ZNF830, ZNF875, ZNG1B, ZNHIT6, ZNRD2, ZNRF1, ZPR1, ZSCAN2, ZSWIM1, ZSWIM5, ZUP1, ZW10, ZXDB
